Source: Rummagene, which extracts columns of genes from supplementary tables. Genes are given as human symbols even where the study used another organism, and not in the table's order.

Genes (15): RPS28 RPS16 RPS13 RPS15 RPS23 RPS26 RPS25 RPS19 RPS27 RPS18 RPS21 RPS17 RPS24 RPS29 RPS20
Column: mmc1.docx-0-; mmc1.docx-1-Unnamed_0; mmc1.docx-2-Unnamed_0
Caption: Multimedia component 1

Paper: PMC9701642
